Paper: PMC10894226
Gene lists read by software from the paper's tables and supplementary files (Rummagene). Names were converted to human gene symbols, whatever the organism studied; row order is not kept.

Column: 42003_2024_Article_5887.nxml-Table_2-Gene; 42003_2024_5887_MOESM16_ESM.xlsx-Sheet1-Unnamed_3; 42003_2024_5887_MOESM16_ESM.xlsx-Sheet1-Unnamed_5
Genes (10): EVI2B, GRINA, ILRUN, PARP10, PELO, PYGB, RASIP1, SARM1, SKAP1, ZNF664

Column: 42003_2024_5887_MOESM15_ESM.xlsx-Bonferroni-significant_results-Unnamed_3; 42003_2024_5887_MOESM15_ESM.xlsx-Bonferroni-significant_results-Unnamed_5
Genes (45): ABCB4, ACVR1C, ADM, BANF1, BNC2, C10orf88, CHGB, CNOT9, CORO1B, CSK, EVI2B, EVI5, GFOD2, GRINA, H3-3B, ILRUN, KCNN4, LITAF, MPI, NAGLU, PARP10, PCMTD2, PELI3, PELO, PHETA1, PKN3, POR, PRMT6, PRR13, PYGB, RASIP1, SARM1, SART1, SKAP1, SP1, ST3GAL6, STX4, TRMT6, VMA12, ZFP28, ZNF470, ZNF664, ZNF667, ZNF71, ZNF835
